Paper: PMC7905234
Source: Rummagene, which extracts columns of genes from supplementary tables. Genes are given as human symbols even where the study used another organism, and not in the table's order.

Column: mmc2.xlsx-Table_S22-genes
Caption: Multimedia component 2
Genes (10): CCDC32 CHAC1 CHST14 DISP2 IVD KNL1 KNSTRN PLCB2 SPINT1 VPS18
